Paper: PMC10183161
Gene lists read by software from the paper's tables and supplementary files (Rummagene). Names were converted to human gene symbols, whatever the organism studied; row order is not kept.

Column: peerj-11-15258-s004.docx-0-Protein_Symbol
Caption: TAA and TAD groups (Figs. 2C–2F). The details of these DEPs are presented in **Tables S3**  Upregulated differentially expressed proteins in TAA and TAD patients compared with healthy controls  Click here for additional data file
Genes (87): THBS2, LDHA, FN1, SLC16A3, DPYD, HSBP1, COL16A1, MAPRE2, EVL, NUDT5, CD59, PYGL, S100A13, CAMKK2, PML, DPP7, NDUFC2, PGM3, CRISPLD1, BST1, TAGLN2, SNCG, AHNAK2, HPX, MGLL, PPP1R14B, CLEC3B, SMCHD1, PLAC9, FLNB, ANXA3, LAMTOR2, ARHGDIB, SFRP4, FSCN1, COPZ2, HBD, GC, TGFB1, C1QTNF5, PGD, TPM4, GNG5, TPD52L1, FNDC3B, CTSD, SH3KBP1, EBNA1BP2, TSTD1, COL6A3, CRIP2, STAT2, SERPINA5, TPM3, FMNL3, CA1, LHFPL2, ALDH1A2, CD55, IKBIP, CDKN2C, CP, UCHL1, ZNRD2, UGDH, ITGA1, A1BG, S100A10, SERPINF1, OXR1, RPL35, SERPIND1, WWTR1, TIMM9, THY1, HLA-DRA, CORO1A, SEPTIN4, AIF1, RGS10, TPI1, HBB, MARCKS, CRIP1, EPDR1, UACA, PLS3

Column: peerj-11-15258-s005.docx-0-Protein_Symbol
Caption: groups (Figs. 2C–2F). The details of these DEPs are presented in Tables S3 and **S4**  Downregulated differentially expressed proteins in TAA and TAD patients compared with healthy controls  Click here for additional data file
Genes (103): PRAF2, PTPRS, LPIN1, CRYAB, XPO4, SMOC2, MTM1, FIBIN, RERG, SOD3, ALDH2, ZMPSTE24, UBE2O, DCP1A, EPPK1, ACAT1, HTRA3, DLAT, RBPMS, SORBS1, PTP4A2, PHKA1, TAF15, NHSL2, MFAP4, ARHGAP10, JPH2, CD151, DYSF, SCFD2, RHOB, NES, RRAS2, ADIG, LDB3, ARAF, RAB27A, RHOT1, LURAP1, CAPZB, MFF, IGSF8, SLMAP, NPR1, ACADSB, CYB5B, ITGA9, THOP1, PGM5, SDR39U1, FILIP1L, VCAN, OXCT1, NTN1, KPNA4, BCAM, MINDY3, ANO1, MPC2, PARVA, LAMB2, ALDH4A1, FERMT2, RHBDF1, ENTPD1, MGST2, SPARCL1, IGFBP5, NXN, ESAM, THOC6, LAMA2, RAP1A, TOMM40, CNTN4, SMTN, LAMC1, HDAC1, ALG11, GSN, IGF1R, SYNPO2, PROM1, GCHFR, FLNC, NID1, DNAJC11, AXL, GULP1, DMD, KGD4, ADARB1, LAMA5, PON2, SBSPON, XPC, CMPK2, COMT, UBE2D4, TMEM120A, HAPLN3, TRIM47, PGRMC1
